Gene lists read by software from the paper's tables and supplementary files (Rummagene). Names were converted to human gene symbols, whatever the organism studied; row order is not kept.

Genes (20): JAZF1 TH TSPAN8 COBLL1 IGF2BP2 KCNJ11 CDKAL1 TCF7L2 HNF4A CPEB3 EYA2 SLC30A8 TM6SF2 GRID1 CEP68 BCL2 FTO AUTS2 SLC2A2 MTNR1B
Column: pmed.1003981.s015.xlsx-Sheet1-Unnamed_5
Caption: **S7 Table**  Results of the trans-ancestry colocalisation analysis to assess sharing of causal variants for transferable loci.(XLSX)  Click here for additional data file

Genes (55): RNF6 SLC2A2 AUTS2 TM6SF2 UBE2E2 PCGF3 ZMIZ1 TET1 PTGFRN JAZF1 CCND1 CDKN2C SRGAP2 GLIS3 KCNQ1 TH HMG20A HMGB1 BCL2L11 THADA LMF1 CPEB3 ADCY5 AOC1 COBLL1 AKAP6 MTNR1B HNF4A TSPO2 BCL2 ST6GAL1 SLC30A8 TLE1 GRID1 NAV1 WFS1 GCKR CDKAL1 TSPAN8 IGF2BP2 XRRA1 CEP68 EYA2 YWHAH FAM234A SHQ1 KCNJ11 ZNHIT3 TCF7L2 TFRC SHROOM3 HNF1B FTO ARAP1 NPC2
Column: pmed.1003981.s014.xlsx-Sheet1-Unnamed_7
Caption: **S6 Table**  T2D-associated loci transferable between Europeans and BPB individuals in G&H.BPB, British Pakistani and Bangladeshi; G&H, Genes & Health; T2D, type 2 diabetes.(XLSX)  Click here for additional data file

Paper: PMC9119501
